Paper: PMC9236134 (part 1 of 2)
Source: Rummagene, which extracts columns of genes from supplementary tables. Genes are given as human symbols even where the study used another organism, and not in the table's order.

Column: DataSheet_3.xlsx-c0pn-Unnamed_0
Caption: Click here for additional data file
Genes (9): BAIAP2L2, GJA1, KRT1, KRT16, KRT6B, MMP1, PI3, S100A8, SPRR1B

Column: DataSheet_3.xlsx-c2pn-Unnamed_0; DataSheet_3.xlsx-c2pn-gene
Caption: Click here for additional data file
Genes (409): ABHD17C, ABLIM1, ACKR3, ACTG1, ADM, AFDN, ALDH1A3, AMPD3, AMTN, ANXA1, APOBEC3A, APP, ARL5B, ARLN, ARPC1B, ATP1A1, ATP1B1, ATP1B3, ATP5F1D, ATP5MC3, B3GNT8, BAIAP2L2, BCAM, BDH1, BGN, BMP2, BNIP3, BNIP3L, BTG1, BZW1, C12orf75, CALML5, CAV1, CAV2, CBX3, CCDC3, CCL20, CCNL1, CD151, CD24, CD55, CD59, CD74, CDH1, CDKN1A, CDKN2B, CEACAM1, CEACAM5, CEACAM6, CEACAM7, CEBPB, CHCHD10, CLDN4, CLIC3, CLTB, CNFN, COL17A1, COL7A1, COXFA4, COXFA4L3, CRIP1, CRIP2, CSNK1E, CST6, CSTA, CSTB, CTNNBIP1, CTSB, CTSH, CTSV, CXCL17, CXCL8, CYB5R1, DAPP1, DCUN1D5, DENND2C, DHRS9, DKK1, DMKN, DNAJB6, DSC2, DSG3, DST, DUOX2, DUOXA2, DUSP1, DUSP5, ECM1, EDN2, EEF1B2, EFEMP1, EFNA1, EGLN3, ELF3, ELK3, EMP1, EMP3, EPHA2, EPHB3, EPS8L1, ERH, ERO1A, F3, FABP5, FAM110C, FAM25A, FBLN1, FBXO32, FERMT1, FGFBP1, FLNA, FOSL1, FOSL2, FOXO3, GADD45A, GJA1, GJB2, GJB6, GLTP, GPRC5A, GPX1, GPX3, GRHL1, GRHL3, H2AZ1, HEPHL1, HILPDA, HK2, HLA-DRA, HLA-DRB1, HMGB1, HMGN2, HNRNPA2B1, HOPX, HSP90AB1, HSP90B1, HSPD1, HSPE1, ICAM1, ID1, ID3, IDS, IFI16, IFITM1, IFITM2, IFITM3, IGFBP3, IGFBP6, IGFBP7, IGFL1, IL1A, IL1R2, IL1RN, IL20RB, IL36G, INHBA, IRF2BPL, IRF6, ISG20, ITGA2, ITGA3, ITGA5, ITGA6, ITGB4, ITPKC, IVL, JAG2, JUP, KCNK1, KDM7A, KIFC3, KLF3, KLF4, KLF6, KLK10, KLK11, KRT1, KRT16, KRT17, KRT19, KRT5, KRT6A, KRT6B, KRT6C, KRTDAP, LAMC2, LCN2, LDAF1, LDHB, LGALS3, LGALS3BP, LMO7, LSM5, LY6E, LYNX1, LYPD3, MACF1, MAD1L1, MAF, MAFF, MAL2, MALL, MARCKSL1, MBOAT2, MDK, METRNL, MKNK2, MMP7, MROH2A, MRPS34, MSLN, MT-CO2, MT-ND6, MT1E, MT1G, MT1M, MT2A, MTSS1, MUC16, MXD1, MYC, MYO6, N4BP1, NAA38, NAMPT, NCCRP1, NDRG1, NDRG2, NDUFB10, NECTIN4, NFKBIA, NFKBIZ, NIBAN2, NINJ1, NPEPPS, NPM1, NT5C2, NUCLEOLIN, NUPR1, ODC1, OSBP2, OVOL1, PA2G4, PADI1, PARD6B, PCBP1, PDGFA, PDIA6, PDLIM1, PDLIM5, PELI1, PERP, PFKFB3, PFN1, PGF, PI3, PIGX, PIM1, PKP1, PLA2G4E, PLAU, PLAUR, PLEKHM1, PLIN2, PNRC1, POLR2L, PPARD, PPIF, PPP1CB, PPP1R15A, PPP1R3B, PRDM1, PRDX1, PRSS22, PRSS3, PRSS8, PSMA4, PSMB9, PSME2, PTMA, PYGL, RAB11FIP1, RAN, RANBP1, RAP2B, RBBP8, RCAN1, RCN1, RESF1, RGS12, RHCG, RNASE7, RNF39, RPL10A, RPL13, RPL19, RPL22, RPL23A, RPL26, RPL30, RPL32, RPL35, RPL37A, RPL4, RPL5, RPL6, RPL8, RPLP1, RPLP2, RPS12, RPS13, RPS14, RPS15, RPS17, RPS18, RPS2, RPS21, RPS23, RPS24, RPS27A, RPS3, RPS4X, RPS5, RPS6, RPS8, RPSA, RSAD2, S100A6, S100A7, S100A8, S100A9, S100P, SACK1A, SAMD9, SBSN, SCEL, SDCBP2, SERP1, SERPINB1, SERPINB2, SERPINB4, SERPINB5, SERPINB7, SERTAD2, SET, SH3BP2, SKIL, SLC1A5, SLC25A5, SLC26A6, SLC2A1, SLC38A2, SLC6A8, SLCO4A1, SLPI, SMTN, SNRPD2, SNRPE, SOD2, SPAG9, SPINK5, SPRR1B, SPRR2A, SPRR2D, SPRR2E, SPRR3, SPTSSA, ST14, SULT2B1, SYNJ2, TAPBP, TCEAL4, TCN1, TGFA, TGFB1, TGM1, TGM5, TIMCC, TJP2, TM4SF1, TMBIM1, TMEM40, TMEM45A, TMEM45B, TMPRSS11D, TMPRSS11E, TMPRSS2, TNFAIP3, TOB1, TPT1, TRPV3, TSC22D2, TSPAN1, TTC9, TXNDC17, UBC, UBE2D3, UGCG, UPP1, UQCRC1, UQCRH, VEGFA, WFDC5, YBX1, YOD1, ZFAND5, ZFP36, ZNF185, ZNF750

Column: DataSheet_3.xlsx-c3pn-Unnamed_0; DataSheet_3.xlsx-c3pn-gene
Caption: Click here for additional data file
Genes (18): BAIAP2L2, CCL20, DKK1, DUT, IGFBP3, KRT1, KRT16, LGALS1, MMP10, MT1E, MT1G, MT2A, MYBL2, PCLAF, PCNA, PI3, RRM2, SPRR1B

Column: DataSheet_3.xlsx-c8pn-Unnamed_0; DataSheet_3.xlsx-c8pn-gene
Caption: Click here for additional data file
Genes (40): ADRM1, ARGLU1, ATP2B1, BAIAP2L2, BBLN, CDC5L, DUOX2, ERBB3, EVL, FABP4, FAR1, HELLS, IER5, IRF3, ITGA6, KRT1, KRT10, LAMP3, M6PR, MAP1LC3B, MMP1, MMP12, MMP13, MRPL33, MRPL36, MRPS18C, MSMO1, MT-ND5, MYCBP2, PSMD8, S100A7, SIAH1, SLC44A1, SOSTDC1, SPRR3, TCEA1, TMEM208, TSEN34, TSLIG1, UBE2L6

Column: DataSheet_5.xlsx-meanshpvp-gene_a
Caption: Click here for additional data file
Genes (392): ACE2, ACKR1, ACKR2, ACKR3, ACVR2A, ADCYAP1, ADGRG5, ADGRL1, ADGRV1, ADORA1, ADORA2A, ADORA2B, ADORA3, ADRB2, AGT, ALOX5, ANGPT2, ANXA1, APLNR, APP, ARTN, AXL, BDNF, BMP2, BMP7, BMP8B, BTC, BTLA, C3, C5, C5AR1, CADM1, CADM3, CALCA, CALCB, CALCR, CCL11, CCL16, CCL19, CCL2, CCL21, CCL22, CCL3, CCL3L3, CCL4, CCL5, CCL7, CCL8, CCR1, CCR10, CCR2, CCR4, CCR5, CCR6, CCR7, CCRL2, CD160, CD1D, CD2, CD200, CD27, CD28, CD40, CD40LG, CD44, CD46, CD47, CD48, CD52, CD55, CD6, CD70, CD72, CD74, CD80, CD8A, CD99, CDH1, CEACAM1, CEACAM5, CEACAM6, CHRNA7, CLEC2B, CMKLR1, COL10A1, COL11A2, COL12A1, COL13A1, COL14A1, COL15A1, COL16A1, COL17A1, COL18A1, COL1A1, COL1A2, COL21A1, COL22A1, COL24A1, COL26A1, COL27A1, COL2A1, COL3A1, COL4A1, COL4A2, COL4A4, COL4A5, COL4A6, COL5A1, COL5A2, COL5A3, COL6A1, COL6A2, COL6A3, COL6A6, COL7A1, COL8A1, COL8A2, COL9A1, COL9A2, COL9A3, COPA, CORT, CRTAM, CSF1, CSF1R, CSF2, CSF3, CSPG4, CTLA4, CX3CR1, CXADR, CXCL1, CXCL10, CXCL11, CXCL12, CXCL13, CXCL17, CXCL2, CXCL3, CXCL5, CXCL8, CXCR2, CXCR3, CXCR6, DLL1, DLL3, DLL4, DPP4, DSC2, DSG1, DSG2, EDA, EDN2, EFNA1, EFNA3, EFNA4, EFNA5, EFNB2, EGFR, EPHA1, EPHA2, EPHA3, EPHA4, EPHB1, EPHB2, EPHB3, EPHB4, EPHB6, EPO, EPOR, ERBB3, ERBB4, EREG, ESAM, F10, F11R, F2, FAM3C, FAS, FBN1, FCGR2A, FFAR2, FGF1, FGF10, FGF17, FGF18, FGF19, FGF2, FGF7, FGFR1, FGFR2, FGFR3, FGFR4, FLT1, FLT4, FN1, FPR3, FZD6, FZD7, FZD9, GALR2, GALR3, GAST, GDF11, GDF9, GH1, GP1BA, GPHA2, GPR19, GPR37, GPR37L1, GPR42, GPR75, GRIN2A, GRIN2D, GRN, HGF, HLA-B, HLA-C, HLA-DPA1, HLA-DPB1, HLA-DRB1, HLA-E, HLA-F, HLA-G, ICAM1, ICAM2, ICAM3, ICAM4, ICOSLG, IDE, IFNA5, IFNE, IFNG, IFNL1, IGF1, IGF2, IGFL1, IGFL2, IGFL3, IL13, IL15, IL16, IL1B, IL6, INHA, INHBE, INSL3, JAG1, JAM2, JAM3, KDR, KIR2DL3, KISS1, KIT, KLRB1, KLRG2, L1CAM, LAIR1, LAMA3, LAMC1, LAMP1, LEFTY1, LEFTY2, LEP, LGALS9, LGR4, LRP5, LRP6, LTA, LTBR, MADCAM1, MDK, MERTK, MET, MIF, MMP2, MST1, MSTN, NAMPT, NCAM1, NCR3, NGF, NGFR, NMU, NOTCH1, NOTCH2, NOTCH3, NOTCH4, NPR1, NPR2, NPR3, NRG1, NRG2, NRP1, NRP2, NRTN, NTF3, NTF4, NTRK1, NTSR1, OMD, OXT, PDCD1, PDGFA, PDGFB, PDGFRA, PDGFRB, PECAM1, PGRMC2, PLA2G2A, PLAUR, PLD2, PLXNB1, PLXNB2, PLXNC1, PODXL, POMC, PROS1, PTGER3, PTGIR, PTHLH, PTN, PTPRC, PVR, RLN1, RLN2, RSPO1, RSPO3, RSPO4, RYK, SAA1, SCGB3A1, SCT, SELE, SELL, SELP, SEMA3E, SEMA4A, SEMA5A, SEMA7A, SIRPA, SPN, SPP1, TBXA2R, TEK, TFF1, TFRC, TG, TGFB1, TGFB2, TGFB3, THBS1, THY1, TIMP1, TNC, TNF, TNFRSF10A, TNFRSF10B, TNFRSF10C, TNFRSF11B, TNFRSF13B, TNFRSF13C, TNFRSF17, TNFRSF1A, TNFRSF1B, TNFRSF8, TNFSF10, TNFSF11, TNFSF12, TNFSF13, TNFSF14, TNFSF15, TNFSF18, TNFSF4, TNFSF9, TYRO3, VCAM1, VEGFA, VGF, VIP, VTN, VWF, WNT2, WNT2B, WNT3, WNT3A, WNT4, WNT5A, WNT7A, WNT7B, XCL1

Column: DataSheet_5.xlsx-meanshpvp-gene_b
Caption: Click here for additional data file
Genes (396): ACKR1, ACKR3, ACKR4, ACVR2B, ADGRE5, ADGRG5, ADGRV1, ADM, ADM2, ADRB2, AGTR1, AIMP1, ALB, ALCAM, ALOX5AP, ANGPT1, ANGPT4, ANTXR1, APLN, APP, AREG, ARF1, ASGR1, AVPR1A, AXL, BAG6, BDNF, BMP2, BMP3, BMP4, BMP6, BMP7, BMPR1A, BTC, C3AR1, C5AR1, C5AR2, CADM1, CADM4, CALCR, CCL11, CCL13, CCL14, CCL15, CCL17, CCL18, CCL19, CCL2, CCL20, CCL23, CCL26, CCL27, CCL28, CCL3, CCL3L3, CCL4, CCL4L2, CCL5, CCL7, CCL8, CCR1, CCR10, CCR2, CCR4, CCR5, CCR7, CD177, CD1D, CD200R1, CD209, CD22, CD226, CD24, CD244, CD274, CD34, CD38, CD40LG, CD44, CD47, CD58, CD70, CD80, CD83, CD86, CD96, CEACAM1, CEACAM5, CEACAM6, CELSR2, CELSR3, CKLF, CLCF1, CLEC2D, CNR2, CNTF, COLEC12, COPA, CRIPTO, CSF1, CSF1R, CSF2, CSF3, CSF3R, CX3CL1, CXCL12, CXCL16, CXCL5, CXCL6, CXCL9, CXCR2, CXCR3, CXCR4, CXCR5, DAG1, DLL3, DLL4, DPP4, DSC2, DSC3, DSG2, EDA2R, EDAR, EDNRA, EFNA3, EFNA4, EFNA5, EFNB1, EFNB2, EFNB3, EGFR, ENHO, ENTPD1, EPB41L1, EPGN, EPHA1, EPHA2, EPHA3, EPHA4, EPHA5, EPHA6, EPHA7, EPHB1, EPHB2, EPHB3, EPHB4, EPOR, ERBB3, ERBB4, ESAM, F11R, FAM3B, FAM3C, FAS, FASLG, FCRL4, FGF23, FGF7, FGF9, FGFR1, FGFR2, FGFR3, FGFR4, FGFRL1, FLT1, FLT4, FPR1, FPR2, FPR3, FZD1, FZD10, FZD2, FZD3, FZD4, FZD5, FZD8, GAL, GAS6, GDF10, GDF11, GDF3, GDF5, GDF6, GDF7, GHR, GHRL, GLG1, GPHA2, GPI, GPR35, GPRC5B, GPRC5D, GRIN2C, GRN, HAVCR2, HBEGF, HEBP1, HGF, HLA-E, HRH1, HRH4, ICOS, IDE, IGF1R, IGF2R, IGFLR1, IL10, IL11, IL13, IL13RA2, IL15, IL15RA, IL16, IL17A, IL17C, IL18, IL19, IL1A, IL1B, IL1RN, IL20, IL24, IL25, IL26, IL33, IL34, IL36B, IL36G, IL36RN, IL6, IL7, INHBA, INHBB, INHBE, INSL3, ITGAL, JAG1, JAG2, JAM3, KDR, KIR2DL3, KIR3DL2, KISS1R, KITLG, KL, KLRC1, KLRC2, KLRF1, KLRG1, KLRK1, L1CAM, LCK, LDLR, LEPR, LGR4, LGR6, LIF, LILRB1, LILRB2, LILRB4, LRP1, LSR, LTB, LTBR, MARCO, MC1R, MET, MICA, MICB, MIF, MRC1, MRC2, MS4A4A, MST1R, MSTN, NAMPT, NCAM1, NCR3LG1, NETO2, NGFR, NMUR1, NOTCH1, NOTCH2, NOTCH3, NOTCH4, NPPC, NRG1, NRG4, NTF3, NTF4, NTRK1, NTRK2, NTRK3, NTS, OGN, OSM, OSTN, OXTR, P2RY6, PDCD1LG2, PDGFC, PDGFD, PDGFRA, PDGFRB, PGF, PILRA, PLAUR, PLXNB3, PLXND1, PRLR, PSAP, PTGER4, PTH1R, PTH2R, PTN, PTPRK, PTPRR, PTPRS, PTPRZ1, RAET1E, RAET1G, RAET1L, RARRES2, RIPK1, ROR1, ROR2, RPS19, RSPO3, RXFP1, SCGB3A1, SELE, SELL, SELPLG, SEMA3A, SEMA3C, SEMA3F, SEMA4C, SEMA4D, SEMA4G, SEMA6D, SEMA7A, SIGLEC1, SIGLEC10, SIRPA, SIRPG, SLAMF1, SLC1A5, SLC7A1, SLURP1, SMO, SORL1, SORT1, SPN, SSTR1, TEK, TGFA, TGFB1, TGFBR3, TIGIT, TMEM219, TNF, TNFRSF10D, TNFRSF11A, TNFRSF12A, TNFRSF14, TNFRSF17, TNFRSF18, TNFRSF1A, TNFRSF1B, TNFRSF25, TNFRSF4, TNFRSF9, TNFSF10, TNFSF11, TNFSF13, TNFSF13B, TNFSF8, TNFSF9, TYRO3, ULBP1, ULBP2, ULBP3, VEGFA, VEGFB, VEGFC, VIPR1, VIPR2, WNT11, WNT2, WNT3, WNT3A, WNT4, WNT5A, WNT5B, WNT7A, XPR1

Column: DataSheet_5.xlsx-meanshpvn-gene_a
Caption: Click here for additional data file
Genes (393): ACE2, ACKR1, ACKR2, ACKR3, ACVR2A, ADCYAP1, ADGRG5, ADGRL1, ADORA1, ADORA2A, ADORA2B, ADORA3, ADRB2, AGT, ALOX5, ANGPT2, ANXA1, APLNR, APP, ARTN, AXL, BDNF, BMP2, BMP7, BMP8B, BTC, BTLA, C3, C5, C5AR1, CADM1, CADM3, CALCA, CALCB, CALCR, CCL11, CCL16, CCL19, CCL2, CCL21, CCL22, CCL3, CCL3L3, CCL4, CCL5, CCL7, CCL8, CCR1, CCR10, CCR2, CCR4, CCR5, CCR6, CCR7, CCRL2, CD160, CD1D, CD2, CD200, CD27, CD28, CD40, CD40LG, CD44, CD46, CD47, CD48, CD52, CD55, CD6, CD70, CD72, CD74, CD80, CD8A, CD99, CDH1, CEACAM1, CEACAM5, CEACAM6, CHRNA7, CLEC2B, CMKLR1, COL10A1, COL11A2, COL12A1, COL13A1, COL14A1, COL15A1, COL16A1, COL17A1, COL18A1, COL1A1, COL1A2, COL21A1, COL22A1, COL24A1, COL26A1, COL27A1, COL2A1, COL3A1, COL4A1, COL4A2, COL4A4, COL4A5, COL4A6, COL5A1, COL5A2, COL5A3, COL6A1, COL6A2, COL6A3, COL6A6, COL7A1, COL8A1, COL8A2, COL9A1, COL9A2, COL9A3, COPA, CORT, CRTAM, CSF1, CSF1R, CSF2, CSF3, CSPG4, CTLA4, CX3CR1, CXADR, CXCL1, CXCL10, CXCL11, CXCL12, CXCL13, CXCL17, CXCL2, CXCL3, CXCL5, CXCL8, CXCR1, CXCR2, CXCR3, CXCR6, DLL1, DLL3, DLL4, DPP4, DSC1, DSC2, DSG1, DSG2, EDA, EDN2, EFNA1, EFNA3, EFNA4, EFNA5, EFNB2, EGFR, EPHA1, EPHA2, EPHA3, EPHA4, EPHB1, EPHB2, EPHB3, EPHB4, EPHB6, EPO, EPOR, ERBB3, ERBB4, EREG, ESAM, F10, F11R, F2, FAM3C, FAS, FBN1, FCGR2A, FFAR2, FGF1, FGF10, FGF17, FGF18, FGF19, FGF2, FGF7, FGFR1, FGFR2, FGFR3, FGFR4, FLT1, FLT4, FN1, FPR3, FZD6, FZD7, FZD9, GALR2, GALR3, GAST, GDF11, GDF9, GH1, GP1BA, GPHA2, GPR19, GPR37, GPR37L1, GPR42, GPR75, GRIN2A, GRIN2D, GRN, HGF, HLA-B, HLA-C, HLA-DPA1, HLA-DPB1, HLA-DRB1, HLA-E, HLA-F, HLA-G, ICAM1, ICAM2, ICAM3, ICAM4, ICOSLG, IDE, IFNA5, IFNE, IFNG, IFNK, IFNL1, IGF1, IGF2, IGFL1, IGFL2, IGFL3, IL13, IL15, IL16, IL1B, IL6, INHA, INHBE, INSL3, JAG1, JAM2, JAM3, KDR, KIR2DL3, KISS1, KIT, KLRB1, KLRG2, L1CAM, LAIR1, LAMA3, LAMC1, LAMP1, LEFTY1, LEFTY2, LEP, LGALS9, LGR4, LRP5, LRP6, LTA, LTBR, MADCAM1, MDK, MERTK, MET, MIF, MMP2, MST1, MSTN, NAMPT, NCAM1, NCR3, NGF, NGFR, NMU, NOTCH1, NOTCH2, NOTCH3, NOTCH4, NPR1, NPR2, NPR3, NRG1, NRG2, NRP1, NRP2, NRTN, NTF3, NTF4, NTRK1, NTSR1, OMD, OXT, PDCD1, PDGFA, PDGFB, PDGFRA, PDGFRB, PECAM1, PGRMC2, PLA2G2A, PLAUR, PLD2, PLXNB1, PLXNB2, PLXNC1, PODXL, POMC, PROS1, PTGER3, PTGIR, PTHLH, PTN, PTPRC, PVR, RLN1, RLN2, RSPO1, RSPO3, RSPO4, RYK, SAA1, SCGB3A1, SCT, SELE, SELL, SELP, SEMA3E, SEMA4A, SEMA5A, SEMA7A, SIRPA, SPN, SPP1, TBXA2R, TEK, TFF1, TFRC, TG, TGFB1, TGFB2, TGFB3, THBS1, THY1, TIMP1, TNC, TNF, TNFRSF10A, TNFRSF10B, TNFRSF10C, TNFRSF11B, TNFRSF13B, TNFRSF13C, TNFRSF17, TNFRSF1A, TNFRSF1B, TNFRSF8, TNFSF10, TNFSF11, TNFSF12, TNFSF13, TNFSF14, TNFSF15, TNFSF18, TNFSF4, TNFSF9, TYRO3, VCAM1, VEGFA, VGF, VIP, VTN, VWF, WNT2, WNT2B, WNT3, WNT3A, WNT4, WNT5A, WNT7A, WNT7B

Column: DataSheet_5.xlsx-meanshpvn-gene_b
Caption: Click here for additional data file
Genes (397): ACKR1, ACKR3, ACKR4, ACVR2B, ADCYAP1R1, ADGRE5, ADGRG5, ADM, ADM2, ADRB2, AGTR1, AIMP1, ALB, ALCAM, ALOX5AP, ANGPT1, ANGPT4, ANTXR1, APLN, APP, AREG, ARF1, ASGR1, AVPR1A, AXL, BAG6, BDNF, BMP2, BMP3, BMP4, BMP6, BMP7, BMPR1A, BTC, C3AR1, C5AR1, C5AR2, CADM1, CADM4, CALCR, CCL11, CCL13, CCL14, CCL15, CCL17, CCL18, CCL19, CCL2, CCL20, CCL23, CCL26, CCL27, CCL28, CCL3, CCL3L3, CCL4, CCL4L2, CCL5, CCL7, CCL8, CCR1, CCR10, CCR2, CCR4, CCR5, CCR7, CD177, CD1D, CD200R1, CD209, CD22, CD226, CD24, CD244, CD274, CD34, CD38, CD40LG, CD44, CD47, CD58, CD70, CD80, CD83, CD86, CD96, CEACAM1, CEACAM5, CEACAM6, CELSR2, CELSR3, CKLF, CLCF1, CLEC2D, CNR2, CNTF, COLEC12, COPA, CRIPTO, CSF1, CSF1R, CSF2, CSF3, CSF3R, CX3CL1, CXCL12, CXCL16, CXCL5, CXCL6, CXCL9, CXCR1, CXCR2, CXCR3, CXCR4, CXCR5, DAG1, DLL3, DLL4, DPP4, DSC1, DSC2, DSC3, DSG2, EDA2R, EDAR, EDNRA, EFNA3, EFNA4, EFNA5, EFNB1, EFNB2, EFNB3, EGFR, ENHO, ENTPD1, EPB41L1, EPGN, EPHA1, EPHA2, EPHA3, EPHA4, EPHA5, EPHA6, EPHA7, EPHB1, EPHB2, EPHB3, EPHB4, EPOR, ERBB3, ERBB4, ESAM, F11R, FAM3B, FAM3C, FAS, FASLG, FCRL4, FGF23, FGF7, FGF9, FGFR1, FGFR2, FGFR3, FGFR4, FGFRL1, FLT1, FLT4, FPR1, FPR2, FPR3, FZD1, FZD10, FZD2, FZD3, FZD4, FZD5, FZD8, GAL, GAS6, GDF10, GDF11, GDF3, GDF5, GDF6, GDF7, GHR, GHRL, GLG1, GPI, GPR35, GPRC5B, GRIN2C, GRN, HAVCR2, HBEGF, HEBP1, HGF, HLA-E, HRH1, HRH4, ICOS, IDE, IGF1R, IGF2R, IGFLR1, IL10, IL11, IL13, IL13RA2, IL15, IL15RA, IL16, IL17A, IL17C, IL18, IL19, IL1A, IL1B, IL1RN, IL20, IL24, IL25, IL26, IL33, IL34, IL36B, IL36G, IL36RN, IL38, IL6, IL7, INHBA, INHBB, INHBE, INSL3, ITGAL, JAG1, JAG2, JAM3, KDR, KIR2DL3, KIR3DL2, KISS1R, KITLG, KL, KLRC1, KLRC2, KLRF1, KLRG1, KLRK1, L1CAM, LCK, LDLR, LEPR, LGR4, LGR6, LIF, LILRB1, LILRB2, LILRB4, LRP1, LSR, LTB, LTBR, MARCO, MC1R, MET, MICA, MICB, MIF, MRC1, MRC2, MS4A4A, MST1R, MSTN, NAMPT, NCAM1, NCR3LG1, NETO2, NGFR, NMUR1, NOTCH1, NOTCH2, NOTCH3, NOTCH4, NPPC, NRG1, NRG4, NTF3, NTF4, NTRK1, NTRK2, NTRK3, NTS, OGN, OSM, OSTN, OXTR, P2RY6, PDCD1LG2, PDGFC, PDGFD, PDGFRA, PDGFRB, PGF, PILRA, PLAUR, PLXNB3, PLXND1, PRLR, PSAP, PTGER4, PTH1R, PTH2R, PTN, PTPRK, PTPRR, PTPRS, PTPRZ1, RAET1E, RAET1G, RAET1L, RARRES2, RIPK1, ROR1, ROR2, RPS19, RSPO3, RXFP1, SCGB3A1, SELE, SELL, SELPLG, SEMA3A, SEMA3C, SEMA3F, SEMA4C, SEMA4D, SEMA4G, SEMA6D, SEMA7A, SIGLEC1, SIGLEC10, SIRPA, SIRPG, SLAMF1, SLC1A5, SLC7A1, SLURP1, SMO, SORL1, SORT1, SPN, SSTR1, TEK, TGFA, TGFB1, TGFBR3, TIGIT, TMEM219, TNF, TNFRSF10D, TNFRSF11A, TNFRSF12A, TNFRSF14, TNFRSF17, TNFRSF18, TNFRSF1A, TNFRSF1B, TNFRSF25, TNFRSF4, TNFRSF9, TNFSF10, TNFSF11, TNFSF13, TNFSF13B, TNFSF8, TNFSF9, TYRO3, ULBP1, ULBP2, ULBP3, VEGFA, VEGFB, VEGFC, VIPR1, VIPR2, WNT11, WNT2, WNT3, WNT3A, WNT4, WNT5A, WNT5B, WNT7A, XPR1
